Source: Rummagene, which extracts columns of genes from supplementary tables. Genes are given as human symbols even where the study used another organism, and not in the table's order.

Genes (7): GAPDH, JAK1, IL6, IL10, STAT3, IL2, TLR4
Column: jvetres-69-1-jvetres-2025-0018.nxml-Table_1-Gene

Paper: PMC11936091
